Paper: PMC10606849
Gene lists read by software from the paper's tables and supplementary files (Rummagene). Names were converted to human gene symbols, whatever the organism studied; row order is not kept.

Column: ijms-24-15166.nxml--Protein_Name
Caption: family members in different organs and discuss the main pathogenesis of their associated diseases. **Table 1**  Expressions, Functions, and Pathology of SLC4 ProteinsSLC4A1SLC4A2SLC4A3SLC4A4SLC4A5SLC4A7SLC4A8SLC4A9SLC4A10SLC4A11
Genes (10): SLC4A11 SLC4A2 SLC4A7 SLC4A9 SLC4A8 SLC4A3 SLC4A4 SLC4A5 SLC4A10 SLC4A1
